Gene lists read by software from the paper's tables and supplementary files (Rummagene). Names were converted to human gene symbols, whatever the organism studied; row order is not kept.

Genes (93): ADPRHL1, ADPRS, AGO1, AGO3, AGO4, ATP4B, BRIP1, C13orf46, C1orf216, CDC42EP4, CIITA, CLEC16A, CLIC6, CLSPN, COA6, COG1, COL8A2, COX20, CPSF4L, CPT2, CRIP1, CRIP2, CUL4A, CZIB, DCUN1D2, DESI2, DEXI, DMRTB1, DRC8, ECHDC2, EFCAB3, EMP2, F10, F7, GAS6, GLIS1, GRK1, GRTP1, HNRNPU, INTS2, IRF2BP2, KCNE1, KIAA0319L, KIF26B, LAMP1, LRP8, MAGOH, MED13, MTA1, MTNAP1, NACA2, NCDN, NDC1, NUBP1, PCID2, PODN, PRM1, PRM2, PRM3, PROZ, PSMB2, PSMD14, RASA3, RCAN1, RMI2, RUNX1, SCP2, SDK2, SFPQ, SLC1A7, SLC4A10, SLC9D1, SOCS1, SSTR2, TANK, TARBP1, TBR1, TBX2, TBX4, TEDC1, TEKT2, TEKT5, TEX22, TFAP2E, TFDP1, TMEM121, TMEM255B, TNP2, TRAPPC3, TVP23A, VCF1, YIPF1, ZMYM4
Column: 41389_2022_436_MOESM3_ESM.docx-3-Table_S4_SE-regulated_genes_in_each_cluster
Caption: University from June 2020 to August 2020. All H&E and IHC staining slides of **1**  Additional file 3

Genes (219): ACOX2, ADCK5, ADRA1A, AK5, APOA1, APOA4, APOA5, APOC3, AQP1, ARHGAP39, BLOC1S2, BMP3, BNIP3L, BOP1, BRCA2, BUD13, C1QTNF1, C8orf33, C8orf82, CANT1, CATSPERQ, CCDC191, CCNE2, CDC50B, CDH17, CDK16, CDK17, CEP295NL, CFAP20DC, CFAP54, CHST7, CHUK, COMMD5, CPSF1, CRHR2, CWF19L1, DCAF4L2, DCAF8L1, DGAT1, DOP1A, DPY19L4, DPYSL2, DRD3, EBF2, EID3, ELF1, ENGASE, ERICH5, ERLIN1, ESRP1, FAABTP, FAM107A, FAM3D, FBXL6, FKBP14, FOXH1, FOXO1, FRY, FSBP, FUBP1, GARS1, GEM, GGCT, GHRHR, GLCCI1, GLT8D2, GPALPP1, GPT, GRXCR2, HCFC2, HIF1A, HIF1AN, HSF1, HSP90B1, HTR1A, ICA1, IL1RAPL1, INMT, INTS8, JADE3, KBTBD6, KBTBD7, KCNS2, KCTD6, KIFC2, LARS1, LGALS3BP, LGR5, LRRC14, LRRC24, LZTS2, MAD2L1, MAGEB10, MATN2, ME1, MIGA1, MINDY4, MMP16, MRPL43, MRPS31, MTRF1, MTURN, NAA16, NDUFAF6, NDUFB11, NDUFB8, NEDD1, NEXN, NFYB, NIPAL2, NKAIN3, NOD1, NPVF, NT5DC3, NUFIP1, NXPH1, PABPC5, PAX2, PCDH11X, PDHB, PDZD7, PGM3, PIGK, PKD2L1, PLAC8L1, PLEKHA8, PNMA2, POP1, POSTN, PPIAL4A, PPP1R16A, PPP2R2A, PRDM5, PRKCH, PRKG2, PRSS35, PXK, QTRT2, RAB21, RAD54B, RBFOX3, RBM10, RECQL4, RGN, RGS7BP, RIDA, RNF180, RP2, RPL30, RPL8, RUMY2, RWDD2A, RXFP2, SCD, SCRT1, SCX, SEC31B, SEMA4G, SERP2, SFXN3, SH3RF2, SIK3, SLC25A15, SLC25A46, SLC33A2, SLC39A4, SLC52A2, SLC9A7, SLF2, SMIM2, SNAP91, SNAPC1, SRGAP2C, STAB2, STK3, SYT16, TBC1D15, TBL1XR1, TDG, THAP2, TIGIT, TIMP2, TMEM232, TONSL, TPH2, TRPC4, TSC22D1, TSLP, TSPAN8, TWNK, TXNRD1, UBA1, UBE3D, UQCC6, USP11, USP33, USP36, VIRMA, VPS28, WBP4, WDR36, WNT8B, ZAR1L, ZBTB20, ZDHHC23, ZFC3H1, ZFTRAF1, ZNF157, ZNF16, ZNF250, ZNF251, ZNF34, ZNF41, ZNF517, ZNF7, ZNF80, ZNRF2, ZPR1, ZZZ3
Column: 41389_2022_436_MOESM3_ESM.docx-3-Table_S4_SE-regulated_genes_in_each_cluster_1
Caption: University from June 2020 to August 2020. All H&E and IHC staining slides of **1**  Additional file 3

Genes (117): ACTBL2, ALDOB, ALX1, AP2B1, ASAP1, BMP5, C7, CACYBP, CAMSAP1, CARD6, CCDC148, CCDC93, CDC27, CDC50A, CETN3, CLCN3, COL12A1, COX7A2, CYB5R2, CYFIP1, DAPL1, DGKD, DTD1, EEF1E1, EIF3F, ENO1, FCN1, FILIP1, GCK, GFRAL, GLT6D1, GPBP1, HCRTR2, HIF1A, HK1, HK2, HMGCLL1, HPF1, INPP5D, INS, INSIG2, INSR, KCNJ13, KCNT1, LCN1, LCN9, LIMS3, LMO1, MALL, MBLAC2, MDFIC, MET, MGAT4C, MRPS2, MTLN, MTNR1B, MYSM1, NEK1, NEU2, NGEF, NLRP10, NPHP1, NUP98, OBP2A, OGT, OLFM1, OLFML1, OMA1, OR10A3, OR10A6, OR5P2, OR5P3, OVCH2, OXCT1, P2RX7, PAEP, PFKM, PKP4, PLCXD3, POLR3F, PPFIBP2, PPP1R26, PRKAA1, PRKAG2, RASSF9, RBBP9, RGPD5, RIC3, RPL37, SAG, SATB1, SCP2D1, SEC23B, SENP6, SEPTIN10, SH3RF1, SKOR2, SLC24A3, SLC2A1, SLC36A4, SMAD2, SMIM26, SNORC, SOHLH1, SOWAHC, SPRY1, SYNPR, TACSTD2, TNN, TUB, UGT1A4, UGT1A6, UGT1A7, UGT1A9, USP40, WDR72, ZBTB7C
Column: 41389_2022_436_MOESM3_ESM.docx-3-Table_S4_SE-regulated_genes_in_each_cluster_2
Caption: University from June 2020 to August 2020. All H&E and IHC staining slides of **1**  Additional file 3

Genes (178): ADCK5, ADGRV1, AGO1, AGO3, AGO4, ALDOB, AP2B1, APOA5, ARHGAP39, ARMH2, ASAP1, ATG16L1, ATP13A4, ATP4B, BUD13, C1orf216, C7, CADPS, CATSPERQ, CCDC148, CCDC191, CCDC93, CCNE2, CDC27, CDC50A, CDH13, CDH19, CDK16, CEP295NL, CFAP20DC, CIITA, CLEC16A, CLIC6, CLSPN, COL8A2, COX7A2, CPSF1, CRHR2, CYB5R2, CYFIP1, CYP2U1, CZIB, DCUN1D2, DEXI, DGKD, DOP1A, DRC8, EBF2, ECHDC2, EMP2, ENGASE, ENO1, FBXL6, FOXH1, FUBP1, GAS6, GCK, GPT, GRK1, HADH, HIF1A, HIF1AN, HK1, HK2, HSD17B2, ICA1, IL20RB, INPP5D, INS, INSIG2, INSR, IRF2BP2, KCNE1, KCNT1, KDM3A, KIAA0319L, KIFC2, LARS1, LIMS3, LMO1, LRP8, LRRC14, LYSMD3, LZTS2, MALL, MATN2, MBLAC2, MDFIC, MED13, MET, MPHOSPH6, MTRF1, MYSM1, NAA16, NACA2, NCDN, NCK1, NEK1, NGEF, NLRP10, NUP98, NXPH1, OGT, OLFM1, OXCT1, PAPSS1, PCCB, PFKM, PKP4, PLAC8L1, PLCG2, PLCXD3, PLEKHA8, PODN, POLR3G, POU4F3, PPFIBP2, PPP1R16A, PRKAG2, QTRT2, RBBP9, RBFOX3, RBM10, RECQL4, RUNX1, SAG, SATB1, SCRT1, SCX, SDK2, SDR42E1, SEC23B, SEC31B, SEMA4G, SENP6, SFPQ, SGMS2, SIK3, SKOR2, SLC1A7, SLC24A3, SLC2A1, SLC35G2, SMAD2, SNAP91, STAG1, TARBP1, TBX2, TBX4, TCERG1, TEKT2, TEKT5, TEX22, TFAP2E, TONSL, TRAPPC3, TSLP, TUB, TVP23A, UNC13C, USP11, USP36, USP40, WDR36, WDR72, WNT8B, ZAR1L, ZBTB7C, ZDHHC23, ZFC3H1, ZFTRAF1, ZNF157, ZNF16, ZNF250, ZNF251, ZNF34, ZNF517, ZNF7
Column: 41389_2022_436_MOESM3_ESM.docx-4-Table_S5_The_overlap_genes_between_SPGs_and_DEGs_in_each_cluster
Caption: University from June 2020 to August 2020. All H&E and IHC staining slides of **1**  Additional file 3

Genes (64): BARHL1, BARHL2, BATF3, CTCFL, ELF5, ESRRA, ESRRB, ETV4, FOS, FOSL1, FOXA1, FOXP1, FOXP3, GRHL2, HIC2, HOXA2, HOXB4, HOXB5, HOXD3, JUN, LMX1A, LMX1B, MEF2C, MNX1, MSANTD3, MYB, MZF1, NFAT5, NFATC1, NFATC2, NFATC4, NFYA, NR1H4, NR2C2, NR5A1, NRF1, ONECUT1, OSR1, PBX1, PRDM10, PRDM14, PRDM4, PRRX1, RELB, RORA, RORC, SF1, SOX10, SOX13, SOX2, SOX21, SOX4, SPDEF, SPI1, SRY, STAT6, TFAP2A, ZBTB26, ZBTB32, ZKSCAN1, ZNF189, ZNF263, ZNF382, ZNF652
Column: 41389_2022_436_MOESM3_ESM.docx-5-Table_S3_Identified_TFs_with_potential_molecular_function_in_promoters_of_SE-regulated_genes_in_each_cluster; 41389_2022_436_MOESM3_ESM.docx-6-Table_S6_Identified_TFs_with_potential_molecular_function_in_promoters_of_SE-regulated_genes_in_each_cluster
Caption: University from June 2020 to August 2020. All H&E and IHC staining slides of **1**  Additional file 3

Genes (66): BARHL1, BARHL2, BATF3, CTCFL, DNAJC12, ELF5, ESRRA, ESRRB, ETV4, FOS, FOSL1, FOXA1, FOXP1, FOXP3, GRHL2, HIC2, HOXA2, HOXB4, HOXB5, HOXD3, JUN, LMX1A, LMX1B, MEF2C, MNX1, MSANTD3, MYB, MZF1, NFAT5, NFATC1, NFATC2, NFATC4, NFYA, NR1H4, NR2C2, NR5A1, NRF1, ONECUT1, OSR1, PBX1, POU3F1, PRDM10, PRDM14, PRDM4, PRRX1, RELB, RORA, RORC, SF1, SOX10, SOX13, SOX2, SOX21, SOX4, SPDEF, SPI1, SRY, STAT6, TFAP2A, ZBTB26, ZBTB32, ZKSCAN1, ZNF189, ZNF263, ZNF382, ZNF652
Column: 41389_2022_436_MOESM3_ESM.docx-5-Table_S3_Identified_TFs_with_potential_molecular_function_in_promoters_of_SE-regulated_genes_in_each_cluster_1; 41389_2022_436_MOESM3_ESM.docx-6-Table_S6_Identified_TFs_with_potential_molecular_function_in_promoters_of_SE-regulated_genes_in_each_cluster_1; 41389_2022_436_MOESM3_ESM.docx-6-Table_S6_Identified_TFs_with_potential_molecular_function_in_promoters_of_SE-regulated_genes_in_each_cluster_2
Caption: University from June 2020 to August 2020. All H&E and IHC staining slides of **1**  Additional file 3

Paper: PMC9550819
